Gene lists read by software from the paper's tables and supplementary files (Rummagene). Names were converted to human gene symbols, whatever the organism studied; row order is not kept.

Genes (47): ACE AGT AGTR1 ANOS1 BMP4 CHD1L CHRM3 CRKL DSTYK ETV4 EYA1 FGF20 FOXA2 FOXA3 FOXC1 FOXL2 FRAS1 FREM1 FREM2 GATA3 GREB1L GRIP1 HNF1B HOXA11 HPSE2 ITGA8 MUC1 NPNT NRIP1 PAX2 PBX1 REN RET ROBO2 SALL1 SIX1 SIX2 SIX5 SLIT2 SOX17 SRGAP1 TBX18 TNXB TRAP1 UPK3A WNT4 WNT9B
Column: v1.xml-Table_2-Gene

Genes (152): ACTB ACTG1 AIFM3 AMER1 ARID1B ATP7A ATXN10 AXIN1 B3GLCT BCOR BICC1 BMP7 BRAF BSCL2 CCNQ CD151 CD96 CDC5L CDKN1C CHD7 CHRNG CILK1 CISD2 CREBBP CTU2 CYP21A2 DACH1 DACT1 DHCR7 DIS3L2 DLG3 EMG1 EP300 ERCC8 ESCO2 ESRRG ETFA ETFB ETFDH FANCA FANCB FANCD2 FANCE FANCI FANCL FAT4 FBN1 FGF10 FGF8 FGFR1 FGFR2 FGFR3 FLNA FMN1 FOXF1 FOXP1 GDF3 GDF6 GDNF GFRA1 GLI2 GLI3 GPC3 HES7 HOXA13 HOXD13 HYLS1 IFT46 IFT74 ITGA3 JAG1 JAM3 KAT6B KCNH2 KCTD1 KRAS LMNA LMX1B LPP LRIG2 LRP2 LRP4 MAP2K1 MAP2K2 MESP2 MID1 MYCN NIPBL NOTCH2 NSDHL OSR1 PCSK5 PEX1 PEX5 PIGA PIGL PIGN PIGO PIGT PIGV PIGY PKD1 PKD2 PMM2 POC1A PORCN PROK2 PROKR2 PTEN PTF1A PTPN11 RAF1 RAI1 RECQL4 ROBO1 ROR2 RPS19 RPS24 SALL4 SCARF2 SEMA3A SEMA3E SETBP1 SF3B4 SH2B1 SHH SMC1A SNAP29 SOS1 SOX9 SRCAP STRA6 TBX1 TBX3 TBX6 TFAP2A TMCO1 TMEM67 TP63 TRPS1 TSC1 TSC2 TWIST2 UBR1 UPF3B VANGL1 WFS1 WNT3 WNT5A ZIC3 ZMPSTE24 ZMYM2
Column: v1.xml-Table_3-Gene

Paper: PMC9618346
